Paper: PMC5953949
Gene lists read by software from the paper's tables and supplementary files (Rummagene). Names were converted to human gene symbols, whatever the organism studied; row order is not kept.

Column: 41467_2018_4234_MOESM6_ESM.xlsx-DML-Symbol
Caption: BATF, NF-κB, OCT-2, MEF2-B, as well as factors required for differentiation, such as PU.1-IRF8, IRF**4**  Supplementary Data 4
Genes (265): HOXD13, RARG, RFX1, ZNF165, HNF1A, CDX4, NR2E1, NR3C1, TGIF1, PTF1A, MYOG, HOXA2, PAX3, FOXA1, E2F6, FOS, SIX1, NFYA, MAZ, ZFX, ATOH1, SPDEF, E2F4, ETV1, TCF12, MYOD1, PRDM14, NR4A1, LHX3, YY1, DMRTB1, JUND, RFX3, SOX3, GRHL2, POU3F2, STAT4, EBF1, PAX7, THRB, OTX2, TGIF2, THAP11, SMAD2, FOXA2, ZBTB33, ZNF143, MEF2A, FOXP1, EGR2, ATF7, MYCN, FLI1, PRDM1, IRF2, SIX2, MEF2C, NKX3-1, NR1H4, NKX3-2, FOXM1, ZNF415, E2F1, FOXK2, GLI3, TCF7L2, CRX, PRDM9, SOX10, MAFF, REST, JUN, ZNF675, TCF21, FOXO3, NPAS1, GATA6, ZFP3, PAX8, AR, PGR, CUX2, ZBTB18, RARA, TEAD4, PBX3, CREB1, GFI1B, SREBF1, TFAP4, GABPA, OLIG2, ZNF264, ISL1, MYF5, RFX2, TBXT, MAFK, FOXO1, ELF1, NEUROD1, TBX5, POU1F1, HIF1A, STAT6, ESR1, CTCFL, NANOG, ZIC1, TBP, CTCF, POU3F1, MYBL2, RELA, ARNT, BCL6, NR5A2, STAT3, MEIS1, DMRT1, PPARG, NR2C2, BHLHE40, ZNF382, BACH2, TCF7L1, HOXC9, SMAD4, LHX1, KLF9, ZNF16, ESRRB, NFE2, MAX, KLF5, SOX15, ASCL1, SP1, SOX6, HSF1, GATA3, CDX2, POU5F1, SRF, KLF4, PAX5, SOX9, IRF1, POLR2A, DDIT3, BATF, PITX1, ZNF519, CLOCK, ZNF317, IFNB1, SOX4, ELF5, ZNF416, NR5A1, TP53, RUNX1, DMC1, SREBF2, NRF1, FOXL2, STAT1, RORC, E2F7, GATA2, ZNF669, NFKB1, NFIB, NKX6-1, TEAD2, BATF3, TBX21, MAFA, NFE2L2, EOMES, PAX6, EP300, SOX2, TFAP2C, ERG, GATA1, ONECUT1, ZNF467, FOSL2, GSC, GATA4, KLF10, RFX5, ZNF692, ATF2, PDX1, NFATC1, IRF8, KLF3, ELK4, POU3F3, RBPJ, MYB, MEF2D, NKX2-5, ZBTB12, BACH1, ELK1, USF2, ATF3, ZNF528, ETS1, TCF3, NR1D1, MYBL1, FOSL1, MITF, ETV2, NKX2-2, SPI1, HOXA9, RUNX2, ATF4, EPAS1, IRF4, CEBPB, STAT5A, FOXH1, TP63, SPIB, TAL1, PHOX2A, KLF1, THRA, KLF14, HNF4A, HOXB4, NR2F2, ZNF711, ATF1, NKX2-1, SMAD3, TFAP2A, TBX20, USF1, HOXB13, ZNF322, EGR1, EHF, NPAS2, POU2F2, ESRRA, MEF2B, NR1H2, PBX1, TFCP2L1, PKNOX1, BMAL1, LHX2, VDR, ZNF41, RXRA, ZSCAN22, MYC, ZNF136

Column: 41467_2018_4234_MOESM6_ESM.xlsx-ATAC_kmeans_motifs-Symbol
Caption: BATF, NF-κB, OCT-2, MEF2-B, as well as factors required for differentiation, such as PU.1-IRF8, IRF**4**  Supplementary Data 4
Genes (256): ETS1, ESRRA, OTX2, SOX9, SPDEF, RFX2, ARNT, NKX3-2, STAT5A, TGIF2, JUN, KLF1, SRF, ATF7, HOXB13, NFE2, ZNF415, NR2C2, EBF1, FOXO3, ELK4, HOXC9, PRDM14, JUND, YY1, GABPA, NFYA, FOXA2, ATOH1, STAT6, KLF10, MEF2D, EGR1, HOXA2, POU3F2, NR2F2, ESR1, PHOX2A, ZNF467, FOSL1, ZNF165, CEBPB, ONECUT1, HSF1, ETV2, ZNF16, ZNF382, TBXT, CLOCK, ATF3, PBX1, SOX2, MEF2A, FOXO1, MEIS1, RUNX2, GATA4, KLF14, THRA, NANOG, HNF4A, ZNF675, NKX2-2, ZNF416, CTCFL, NR5A1, GSC, ZNF528, FLI1, BMAL1, TP53, CDX2, DMRT1, CUX2, DDIT3, POU5F1, NR1D1, ISL1, ZNF189, PDX1, ERG, BHLHE40, MAFF, RUNX1, TEAD2, MAFK, TFAP2A, TBX21, GATA3, TEAD4, PITX1, PPARG, TBX20, ZNF264, NR3C1, PBX3, ZBTB18, PAX6, POU2F2, VDR, THRB, FOXK2, USF2, ZSCAN22, BACH2, RXRA, NR5A2, MEF2C, NKX3-1, TFCP2L1, CTCF, NFKB1, EPAS1, IRF4, LHX3, ELF1, FOS, NFIB, NR2E1, PRDM9, SREBF1, RFX3, TCF12, FOXH1, SOX6, SOX4, GATA6, KLF3, POU3F3, MYB, FOXP1, LHX1, ZFP3, MYOG, GFI1B, GRHL2, CREB1, ZFX, ZBTB12, MAZ, SOX10, HOXA9, RFX1, ATF4, SMAD3, NKX2-1, RFX5, SREBF2, MYBL1, STAT1, ASCL1, ZNF711, MYF5, PGR, ZNF317, MITF, SIX2, PAX8, KLF4, MAFA, NPAS2, CDX4, GATA2, NKX6-1, TAL1, ZNF143, OLIG2, LHX2, TCF3, REST, TCF7L1, IRF1, NEUROD1, MYCN, SMAD4, PKNOX1, NFATC1, ATF1, RARG, KLF5, NRF1, TFAP4, RORC, ZBTB33, PAX5, FOXA1, NR4A1, BATF, TCF21, BCL6, TGIF1, EHF, NR1H4, SMAD2, NFE2L2, PAX7, BACH1, ZNF519, SOX3, STAT4, MYC, EOMES, ZNF692, ELF5, CRX, STAT3, RELA, SPIB, TCF7L2, E2F4, THAP11, AR, HNF1A, DMC1, ZNF669, TP63, GLI3, TFAP2C, MYBL2, PTF1A, ZNF41, IRF8, ZNF136, NR1H2, E2F6, MEF2B, TBX5, ETV1, HOXB4, NKX2-5, POU3F1, PRDM1, FOXL2, MYOD1, ATF2, FOXM1, ZIC1, SPI1, E2F7, ELK1, ZNF322, KLF9, SOX15, HIF1A, USF1, ESRRB, EGR2, RBPJ, IRF2, HOXD13, POU1F1, SIX1, E2F1, TBP, MAX, SP1

Column: 41467_2018_4234_MOESM6_ESM.xlsx-ATAC_Dnmt3_motifs-Factor_Name
Caption: BATF, NF-κB, OCT-2, MEF2-B, as well as factors required for differentiation, such as PU.1-IRF8, IRF**4**  Supplementary Data 4
Genes (213): BACH1, ZBTB12, SOX6, SOX3, MYOG, SMAD3, PTF1A, GSC, EPAS1, MEF2B, NF1, SF1, TBX20, KLF4, NR5A2, ZFX, KLF5, TCF4, HOXB4, MAFF, TBX21, SMAD4, POU3F3, RFX1, DMRT1, ZNF322, SOX4, GABPA, FOXO3, GATA1, KLF9, THRB, KLF10, EOMES, NKX2-5, HOXC9, OLIG2, KLF3, TCF12, IRF2, NKX6-1, GATA4, NKX3-1, E2F4, SOX10, GRHL2, FOSL2, PAX6, CTCFL, MEF2D, ATF7, FOXP1, JUND, ESRRB, FOXK2, PRDM14, CEBPA, ETV2, ASCL1, PDX1, NR1H4, ISL1, CDX2, ZBTB33, NFE2, REPIN1, ZNF317, FOXA2, ZFP3, ONECUT1, ZNF264, HNF4A, MYF5, PRDM1, PHOX2A, MYB, SOX15, PAX7, IRF4, CTCF, GATA6, E2F6, ZNF263, CUX2, ELF1, HIF1A, FOXM1, RFX5, MYBL2, SIX2, MAX, KLF1, PITX1, VDR, NEUROD1, BATF, NKX2-1, IRF1, GATA3, ATF2, FOXL2, BCL6, TBX5, LHX1, DDIT3, HNF1A, TEAD4, HOXA2, SP1, CRX, ZNF189, ATF1, ZIC1, SOX2, HOXB13, EHF, E2F1, RARG, MYBL1, SPDEF, SPIB, PAX5, SOX9, ZNF165, GATA2, ZNF711, OTX2, ZNF675, THRA, SREBF2, GFI1B, ZNF136, PGR, FOXA1, ERG, FOXO1, FOSL1, ZNF41, FLI1, BMAL1, PRDM9, NR2C2, ZNF528, ETV1, STAT4, MITF, POU3F2, STAT3, E2F7, PKNOX1, TEAD2, ZNF16, PAX8, MYOD1, ZNF416, ATF4, ZBTB18, EGR1, ZNF669, NKX2-2, NR4A1, ZNF467, SIX1, RUNX2, USF2, ZNF692, NPAS2, NKX3-2, SMAD2, TP53, LHX3, TCF21, ATF3, ZSCAN22, USF1, MAFA, ETS1, STAT6, RFX2, MEIS1, EGR2, MEF2A, BHLHE40, YY1, STAT1, MAFK, ZNF382, CLOCK, TCF3, PBX1, ATOH1, BACH2, LHX2, EBF1, PBX3, ELK4, KLF14, NRF1, ELF5, NANOG, RUNX1, ZNF415, TGIF1, FOXH1, HOXA9, MEF2C, CDX4, HOXD13, MAZ, ELK1, GLI3, TGIF2, SPI1

Column: 41467_2018_4234_MOESM6_ESM.xlsx-ATAC_Dnmt3_motifs-Symbol
Caption: BATF, NF-κB, OCT-2, MEF2-B, as well as factors required for differentiation, such as PU.1-IRF8, IRF**4**  Supplementary Data 4
Genes (253): KLF9, MAZ, MAX, PBX3, JUN, RFX5, SIX1, ARNT, ELF5, POU2F2, CDX4, TEAD2, MITF, BCL6, NR3C1, MEF2B, ZNF317, BACH2, BATF, NR2F2, E2F6, ZFX, PTF1A, SMAD2, MEIS1, BMAL1, TFCP2L1, ZNF415, IRF1, MYF5, PGR, SOX9, KLF1, TAL1, RFX3, FOXL2, NKX6-1, TGIF2, JUND, RBPJ, E2F7, ETV1, ZNF165, TBP, TBX20, SOX10, ZNF692, NR1H4, ISL1, MAFF, ZNF189, ATOH1, ATF2, HOXC9, ETV2, MYBL1, NKX2-2, PRDM1, TP53, MYOD1, MYBL2, HIF1A, FOXK2, ESRRB, GATA3, SOX6, PAX5, TFAP2C, ETS1, RELA, FOXO3, TFAP2A, RORC, ATF3, E2F4, PKNOX1, PDX1, TCF3, EGR1, GFI1B, ELF1, ZNF143, EHF, NKX2-1, STAT1, TCF21, FOXO1, SREBF2, SPIB, ZFP3, ESRRA, NFYA, NR5A1, ZIC1, TCF12, POU3F2, HSF1, KLF5, NANOG, LHX2, IRF2, STAT6, CTCFL, TBXT, KLF3, MYOG, ZBTB18, NKX3-1, EGR2, HNF4A, ZBTB33, HOXB13, ZNF669, E2F1, NR5A2, SREBF1, SPDEF, NKX2-5, ZNF16, THRB, ZNF467, NKX3-2, TBX5, EBF1, NPAS2, TGIF1, THRA, HOXA2, TCF7L2, ZNF528, EPAS1, POU1F1, FOSL1, MYB, SP1, ESR1, USF1, ONECUT1, IRF4, ZNF136, RARG, MAFA, GRHL2, NR2C2, SRF, MYCN, GATA4, ASCL1, FOXH1, NFE2, OTX2, VDR, CDX2, CTCF, FOS, MYC, HOXB4, STAT5A, PRDM14, RUNX1, NFATC1, RFX1, ZNF322, DMRT1, IRF8, NFKB1, MAFK, GABPA, EOMES, PITX1, ATF4, ATF1, MEF2D, AR, YY1, CRX, STAT3, SIX2, SMAD3, TBX21, DMC1, CEBPB, POU3F1, CREB1, GATA2, PRDM9, DDIT3, ERG, LHX1, REST, GSC, NR1H2, USF2, CUX2, KLF4, PHOX2A, SOX4, ZNF41, TP63, NEUROD1, NR2E1, SOX3, FOXA1, MEF2A, BHLHE40, SPI1, HNF1A, GATA6, NR1D1, PAX6, RUNX2, NFE2L2, RXRA, SOX2, FOXA2, ZNF416, ZSCAN22, NRF1, ZNF264, STAT4, NR4A1, OLIG2, TEAD4, RFX2, KLF10, HOXA9, TCF7L1, FOXM1, FOXP1, MEF2C, ELK1, PAX7, POU5F1, ELK4, NFIB, CLOCK, KLF14, FLI1, ZBTB12, PBX1, POU3F3, ATF7, BACH1, LHX3, ZNF382, SMAD4, GLI3, TFAP4, SOX15, ZNF675, PPARG, HOXD13, PAX8
